Paper: PMC9326515
Source: Rummagene, which extracts columns of genes from supplementary tables. Genes are given as human symbols even where the study used another organism, and not in the table's order.

Column: proteomes-10-00025.nxml--Gene_Name
Caption: were less abundant in the secretome of DMOG-treated cells (Figure 1A, Table 1 and **Table 2**)  List of selected proteins significantly decreased in the secretome of SW 1353 cells in response to DMOG treatmentHSPG2CLEC11ACOL7A1CDH2COL12A1AGRNECM1HEXAMMP2
Genes (9): AGRN CDH2 CLEC11A COL12A1 COL7A1 ECM1 HEXA HSPG2 MMP2
